Gene lists read by software from the paper's tables and supplementary files (Rummagene). Names were converted to human gene symbols, whatever the organism studied; row order is not kept.

Genes (28): HNRNPA3 HMGN1 LMNB2 SOCS1 ADAMTS20 CLEC12A EPHX2 FLT4 TENM2 PDZRN4 CBLN2 COL17A1 LILRA5 KDR TNFSF9 IL33R NR2E1 ADRB2 ITIH4 VEGFB NAT2 NAT1 SLC40A1 CBX2 MBD4 SERPINF2 ZNF438 SNX31
Column: Table_4.XLSX-SAL_v_PNO-geneSymbol
Caption: the IUO and PNO pups were associated with diseases and psychotic disorders (Table 1; **Supplementary Table 4**)  Click here for additional data file

Genes (93): APOL1 CDH17 AOC3 DRD3 L3MBTL3 ACOT6 SLC26A9 DSP OASL HS3ST6 TRPC7 CSTA CDNF GTF2IRD1 TYR TAT GABRB1 MICA CBL CAPG WNT11 M6PR WNK4 DNHD1 EPHX2 CNR2 RBP1 PIK3R5 MYO1B MYH6 ADRA1B GNAT3 MMP12 GPR27 GPNMB GDF5 PLG CCDC40 NANOS2 IGSF1 SLC6A5 NR2F2 HYAL1 GPR101 CMKLR1 SERPINB7 GSTM2 SIGLEC1 ADAM33 SIRT4 ABCG2 TRPM1 RTEL1 TBXAS1 PIM1 MICB SLC17A2 COL11A1 AMMECR1 HGFAC PLSCR1 CACNA1F HCK P2RX3 TNFRSF11B TSPAN8 CEACAM21 ROBO3 CYP2D6 SLC26A3 KHDC3L FREM1 HERC6 MC4R CHIA SULF2 GDF6 IL17RD SNAI2 CYP4F22 APOL4 EBI3 G6PC1 TMBIM1 RASAL1 PLSCR2 DNASE1L2 RORA OAS1 ISL1 FBXO40 APOL2 NTRK1
Column: Table_4.XLSX-SAL_v_IUO-geneSymbol
Caption: the IUO and PNO pups were associated with diseases and psychotic disorders (Table 1; **Supplementary Table 4**)  Click here for additional data file

Genes (512): EGFR ASXL1 AIPL1 SLC6A6 NXPH2 NLRP3 OXTR CERS3 ST8SIA4 CTNNB1 BHLHE40 ARX NCOA2 SERPINC1 ADRA1B OPRK1 PCDH11Y EIF4EBP1 CDH8 NLGN3 NUFIP2 SCARB1 LEF1 ZNF676 MMP12 MICA KLF12 STRA6 PLD5 CYP3A5 RBP1 TSPAN18 FRMD7 PDE6C DLX1 NEK2 CSNK1E TECRL EPHA8 RPRM RARRES1 SULT1A1 CTNND2 PDZRN4 ADRB2 F12 ALK TET2 CHRDL1 GRM7 DACT1 TRPM7 PCDH17 SLC6A12 SNX31 GSN BRD3 NOTCH3 MDM4 PIM1 PHIP PARP12 SYNPO2 ISL1 HYCC1 KLK8 HMGA1 C2CD4B RGS2 CTNNA2 ZNF141 DCN SKAP1 LMNB2 LRSAM1 PADI3 OPRM1 TRPC7 CDH17 ISG20 SULF2 WNT1 ZBTB4 LRIG2 DLX2 GRIP1 BST1 DCC ABLIM3 RASGRF2 NEK8 DSG2 CRIM1 ZCCHC2 BARX1 HNRNPA3 MBD4 H2BC11 PRUNE2 TOX3 HTR6 TUBB2B ITGA2B SMAD4 KIF4A RSPO3 TRPM6 SCN2B BAZ2A RAB11FIP5 RBMX TIMP3 EPCAM CSNK2A1 ESR2 ALDH2 GNA11 CIBAR2 POU3F4 KIF6 TENM2 UST ZNF430 GIPR PRLR ZSWIM6 GDF1 SNAI2 LHX5 KLHL3 CELSR1 GPR27 MS4A6A GNAT3 PLXNC1 PTPRF TNNT2 DCX NBEAL2 RNF39 NIPAL3 ABCA1 PALM2AKAP2 PPID ODAD3 SLC39A6 ZC3H12C PER3 MAML2 ZFP36L2 ZIC2 GUCY1A1 ASIC2 AMFR SLC1A5 PITX2 SLC4A4 FLT4 ZNF804A PAH PCDH11X F10 ZFP37 PURA MUC4 CARD14 CERS1 CHIT1 GABRA2 NIPAL4 TLR6 PPP3CA PLBD1 DNAJC5 PRKACB GLI3 DRD1 SAMD11 BLTP3A SP3 SELP NDUFA13 PDE10A TNFAIP6 SLC7A14 FZD5 PCDHB8 RDH12 AUTS2 NANOS2 DACT2 EP300 PTCH1 ARHGAP26 KAT6B CCR1 GPAM CHRNB2 SIPA1L3 BLM RNASE4 ANO5 PIK3R5 MAS1 ACAT2 PPP1R14A TSHZ1 RASL10B IFIH1 HS3ST6 SLC16A2 TNFSF13B CMTR2 HGF DEAF1 BTBD9 NTNG1 FGD5 S100A1 ZBTB20 PRSS12 FILIP1 KCNN4 TPBG S100A4 HSD17B6 KIF2A TSHR CYP4F22 ASXL2 PRTG TSC22D3 EFNB1 LRP5 LAMB3 TIAM2 FOLR2 FOXP1 PVALB MAP6 IRF2BP2 CUL5 TMPRSS3 AKR1B10 FREM1 PRX ROBO1 NFKBIE TBX4 MYO10 GRIA1 CRK NPY2R IGSF1 LRP6 SP4 MMP14 NCAN HYAL1 ZIC1 COLQ GYS2 MKRN3 CDON GRIK2 IL17RD PRDM16 CYP3A43 ELMOD2 TRIO SP8 BRWD3 MICB MYO1B CEACAM21 KIAA0319 EPB41L1 DIAPH3 PDE8B MAP3K1 ACKR4 ENAH BCL2 RHD PDE7B BDKRB2 PCDH10 SERINC2 MAZ EMP2 CA2 GATAD2B GPR101 HTR2C G6PC1 EFNA1 S1PR5 NTRK2 FXYD3 TMC1 INSRR ALDH1L2 SLC25A37 ACACA DRD3 DNAJB6 APOH FHL2 S100B GUCA1A ZNF366 GABRG3 HINT1 TCERG1L RIOX2 BCOR PTPRR SCD ATF7IP FOXP2 CTRB1 BCL11B FMO3 LAMC1 DSG1 CYP3A4 FOXO1 MGA FRMD4A RP2 LRP1B CDHR1 CRYAB DDX11 FGF18 TUBB GNG11 SMARCA2 RORA OGDH SFRP1 TNC GNAI1 FAM184A CASK RSPRY1 SCNN1A DOCK4 CCND2 IL1RAP ZIC5 PAX6 C5 KCTD1 NR3C2 PDYN RASGRP1 RSPH1 SAG EPHA7 PHKA2 MYH3 PRKD3 ANTXR1 SLC30A7 RXFP2 L3MBTL3 SEC16B NTRK1 CHMP1B SMAD5 HSPA8 CLN5 KIF14 CACNG5 RSPO1 FGF14 DNASE1L2 HCFC1 PSEN1 OSBPL8 POSTN GDF5 LHX6 PLEKHA7 KRT15 GP1BA MAG SLC34A3 NPY CSTA P2RX7 SLA TRIM24 ZNF569 GPNMB OC90 SDR42E1 RBFOX2 KRT12 DLX5 RRM2 CMKLR1 FNDC3B HK1 GABRB1 EGR4 MYH9 SALL3 GTF2IRD1 ZNF831 VCAN F2RL3 STAT5B STAC3 SULT1A2 GLE1 CSRNP3 ADAMTS20 B3GLCT CXADR APOA1 ROR2 AMMECR1 ALB DTX4 SERPINB7 HES6 SMAD3 C2CD4A ADCY5 EFNB2 R3HDML ORMDL3 KIF7 SVIL MAT1A ITCH TLL2 CSRP1 GNG7 RHCE KMT2A DLX6 PKMYT1 NR2E1 RYR1 ITK P2RX3 CECR2 INF2 RCN1 NEFH GAD2 APTX PLP1 RTKN2 SYT14 IKZF4 GATA5 GRM5 NR4A2 NFIA ITGAL AGBL5 SLC26A9 PIK3C2B NEK4 GRIN3A FOXM1 TBX3 LRRN3 OAS1 RASAL1 PLCE1 HMGB3 CLNK SLC2A10 LETM1 ITIH4 ADAM33 TBX1 UNC45B DNAH8 RARB TNNT3 CEP135 MEFV DUSP2 MEIS2 CBL ACTN2 TECPR2 SLC17A2 TCF12 CD226 LYST CACNA1F MARVELD2 CNR2 IDH1 BHMT GNB3 HAVCR1 HCK LPGAT1 CPA6 DPYSL2 PRKCH EDNRA SOX11 PSD2
Column: Table_4.XLSX-PNO_v_IUO-geneSymbol
Caption: the IUO and PNO pups were associated with diseases and psychotic disorders (Table 1; **Supplementary Table 4**)  Click here for additional data file

Paper: PMC7817773
